Paper: PMC5865780
Gene lists read by software from the paper's tables and supplementary files (Rummagene). Names were converted to human gene symbols, whatever the organism studied; row order is not kept.

Column: mmr-16-05-5823.nxml--Gene
Caption: Fig. 2. Following Bonferroni's correction, 122 SNPs were significantly [P<1.21×10−6 (0.05/41,243)] associated with AF (**Table II**)  The 122 SNPs significantly associated with atrial fibrillation by exome-wide association analysisN4BP2DNAH17HELZSLA2SSPOTCEB3BFANCLPIEZO1TTYH2TUBB3SLCO6A1GMDSRP1L1FCMRRTKN2UTP4SNAPC1ALPK2CSPG4MDN1SETD7PLA2G4EKIF7CTBP2GATA2DLGAP1SLAMF7USP32IMPDH1ADRA1ATNFSF13SLC18A3NFATC2TENM4EPN1HNRNPCTMX4FOXN4CEP152FREM2CPA6KIF15MFSD1BAHD1BRWD1CD69HRSOAT1JMJD1CVWDEVPS13DSPATC1LSNX19ARHGAP8SLC22A25XIRP2MCM10HIST1H2ACVPS13CADCY3CTC1SALL4ADCY7TP53INP1TMEM245FCRL1SCYL2TMCO3WDR27NGBFAPACER1ASB13CCDC168ADGRV1CD96KNL1OR4X2TRPM2MGAT5GCOM1CSMD2ADAT1NLRX1DNAAF3ZNF25CMYA5SYDE2SLC15A5CDC42BPGSLC4A4STEAP1BKLF17ADAMTS13ZNF879PKD1L1SNX32NTF3EFHD1URB2CCDC71TRIM40SEMA6A
Genes (102): BAHD1 N4BP2 CSMD2 STEAP1B TUBB3 ADAMTS13 SLC22A25 USP32 TRPM2 GCOM1 KIF15 FANCL FCMR H2AC6 ADGRV1 KNL1 VPS13D FCRL1 CD96 NTF3 ADAT1 SLAMF7 SALL4 VPS13C ZNF25 ADCY3 CD69 FOXN4 SNAPC1 VWDE TENM4 SPATC1L RTKN2 GATA2 TMEM245 DLGAP1 EFHD1 HR MCM10 PKD1L1 CEP152 SLCO6A1 ADRA1A HNRNPC NGB OR4X2 BRWD1 PLA2G4E HELZ UTP4 KLF17 CTBP2 CTC1 DNAAF3 SETD7 SNX32 WDR27 CPA6 ARHGAP8 ALPK2 SLA2 GMDS ADCY7 ASB13 CDC42BPG SLC15A5 CCDC71 TMX4 SLC18A3 MDN1 FAP DNAH17 SEMA6A SLC4A4 URB2 ZNF879 LRTM3 CMYA5 TP53INP1 SYDE2 TTYH2 ELOA2 RP1L1 ACER1 PIEZO1 EPN1 SCYL2 NFATC2 SNX19 MFSD1 CSPG4 IMPDH1 MGAT5 TRIM40 SLC9D1 JMJD1C XIRP2 NLRX1 SOAT1 TNFSF13 KIF7 FREM2
